Paper: PMC6499025
Source: Rummagene, which extracts columns of genes from supplementary tables. Genes are given as human symbols even where the study used another organism, and not in the table's order.

Column: fgene-10-00373.nxml--Gene_symbol
Caption: ESPL1, TRPM4 with a hazard ratio of <1 were considered as protective prognostic genes (**Table 1**)  Prognostic value of the seven genes in endometrial cancer patients of the TCGA cohortPHLDA2KIAA1644GGHESPL1TRPM4LMNB1FAM184A
Genes (7): TRPM4, GGH, SHISAL1, PHLDA2, FAM184A, LMNB1, ESPL1

Column: Table_3.XLSX-Sheet1-Gene_Symbol
Caption: dataset which comprised of 168 upregulated genes and 87 downregulated genes (Figure 1C and **Supplementary Table S3**)  List of common differentially expressed genes both in GSE63678 and the TCGA EC dataset  Click here for additional data file
Genes (255): FZD5, GGH, ORMDL2, MUC1, HMMR, ST3GAL5, ST14, ESPL1, CA11, PCCB, SVIL, HOXD11, PRR15L, UCHL3, KIF2C, MAGEH1, AP1S1, GSPT2, BUB1B, LDHA, KIF23, TSPYL5, BHMT2, TYMS, MIF, CDC20, ARID5B, KDR, BAX, CLIP3, ATP8B4, NCAPG, KIF4A, GPI, JPT1, LAMA4, TRPC4, SYNE1, IDH1, MRPL13, MRPL15, MT1H, PCK2, APOBEC3B, SNRK, GMNN, UBE2S, BORA, NUDT11, PHLDA2, WNT2, JCAD, CCNB2, DHCR24, BNC2, ZFP2, GPRASP1, DCX, NME1, CIRBP, CSDC2, GFUS, ENPEP, MAGEL2, KRT8, MAP7, CDO1, TRIP13, TACC3, MITF, OSR2, PKP3, FEN1, NAALAD2, CENPE, RNF38, EFS, PEG3, BLM, APEH, ARMCX1, CDK5, ZWINT, RNF144A, TMOD1, CTSF, KIF20A, FOXM1, PBK, NEK2, MAMLD1, RACGAP1, DPP3, ITPR3, SPAG5, AURKA, NFE2L3, VSTM4, RAD51AP1, TOP2A, S100A11, TCEAL2, NEDD4, PGK1, LGMN, KIF15, RRM2, CSTB, LSR, NUSAP1, PTPRR, TROAP, AKT3, CDKN3, CDCA3, FGF2, DBI, EZR, CKAP2, NR2F2, DENND2A, CBX7, TBX3, E2F8, FOXN3, CENPF, TGFBR3, PSMD14, F2RL1, EPCAM, TPX2, ITPKB, GALE, KLF11, GHR, CDK1, KIF14, GAPDH, SMC4, CCNB1, TALDO1, SLC25A10, PGM5, LLGL2, VDAC1, MPDU1, SNED1, KIF11, USP18, PGD, JAM3, BIK, ENPP2, LMNB2, PSD, DTL, PDE8B, PDIA3, GSR, DENND2B, ST8SIA1, TTK, HMBS, NDN, NDC80, PCNA, MT1F, RPS6KA2, EIPR1, CXCL12, SPINT2, BCHE, MELK, MMP12, CDC7, TK1, CYP1B1, SLC29A2, CENPU, TMED3, EHBP1, CCNA2, CEP55, PDS5B, PAQR4, SLC37A1, ASPM, DCHS1, GOT1, MECP2, ISG15, HTATIP2, MXRA8, HJURP, TUBG1, KPNA2, LMNB1, DLGAP5, CDCP1, CIB1, TPD52, CBLC, PCLAF, BIRC5, SHISAL1, SLC39A4, KRT18, GMDS, TJP3, UBE2C, CDIP1, MAD2L1, CKS2, TUBB4B, BMERB1, DIP2C, EPS8L2, PRC1, MKI67, GABBR1, LRRC59, SLC67A1, HDAC5, APBB1, KIF18A, CLDN7, ECT2, CDCA8, FAM184A, ENDOG, C1orf21, DENND2D, SYT17, STARD13, NMT2, PLS1, TPI1, CTSZ, PTTG1, TMEM35A, ENO1, ESRP1, TRPM4, PLPP2, WWC1, CHEK1, SDF2L1, ANXA2, CYBA, OLFML2A, BACH2, VAMP8, RBM47, RPS6KA1, RUNX1T1

Column: Table_1.XLSX-Sheet2-Gene_Symbol
Caption: and normal endometrial tissue in GSE63678, which included 239 upregulated and 149 downregulated genes (**Supplementary Table S1**)  List of differentially expressed genes in GSE63678  Click here for additional data file
Genes (355): GMDS, CSDC2, CXCL12, MITF, BHMT2, PBK, PLS1, MT1X, DPP3, SETMAR, HOXD11, OBSL1, MPZL2, TRPM4, DTL, JCAD, ATP1A1, TGFBR3, NEDD4, SNED1, TUBB4B, APEH, CYP1B1, MTHFD1, MT1F, PTTG1, KLF11, GGH, OSBPL3, ZNF426, ENPEP, ATG14, PGK1, PDXK, MPDU1, GSPT2, TMED3, CENPU, SYT17, IGFBP3, TBX3, EPB41L4B, TNS2, ZNF135, MLF1, PRR15L, BLM, ZFP2, BCHE, MT1H, LRBA, ASPM, MECP2, BIRC5, NR2F2, KRT8, SLC25A15, NMT2, ENO1, PTPRR, DIP2C, PSMB8, E2F8, AP1S2, MALT1, KIF4A, NCALD, CDO1, CBX7, ARMCX1, BIK, SHISAL1, RNF144A, BORA, PDE8B, PCLAF, DENND2B, AP1S1, TJP3, ZNF394, PCCB, UCHL3, CDK1, RACGAP1, PRC1, ARF3, NDC80, SMC4, TRIP13, CDCA8, GALNT3, RMDN1, ITPR3, SLC29A2, CCNA2, PTPN3, BNC2, DLGAP5, F2RL1, NCAPG, ZSCAN18, TSPO, PPIC, FOXN3, C1orf21, CIB1, CEP55, PCK2, S100A11, ECT2, CRIP1, GMNN, ESRP1, IDE, VDAC1, ANKEF1, CD2AP, UBXN7, UBE2S, ROR2, CTSZ, DENND2A, FEN1, PPA1, NUSAP1, VAMP8, CENPE, MAMLD1, SOWAHC, KPNA2, RPS6KA1, CCNB1, CBLC, TMOD1, GPI, DCTPP1, TPX2, BAX, SMAGP, TTK, HTATIP2, DHCR24, UNKL, CLIP3, RAD54B, MTCH2, MRPL13, ZNF430, KDELR3, ST8SIA1, MUC1, PRELID3B, NFE2L3, CDCA3, S100A10, RUNX1T1, MGST2, CACNB3, PCNA, ME3, DENND2D, BMERB1, CDC20, RBM47, STARD13, CTSF, FLCN, CA11, MKI67, ENDOG, MAD2L1, RNF38, ANXA3, TPD52L1, SLC39A4, TNFRSF12A, SLC67A1, MAGEH1, POGZ, CEP43, EPS8L2, ZMIZ1, WWC1, MXRA8, SLC31A2, DNAJC15, LDHA, CHEK1, FGF2, NDN, OLFML2A, RRM2, EFS, AKAP9, KIF23, JPT1, CDK5, DBI, HMBS, GATAD1, IFI44L, GAPDH, PLPP2, ESPL1, FZD5, KLHL21, PSMD14, GFUS, ZNF160, AKT3, APOBEC3B, SGF29, CIRBP, NDC1, CDCP1, LRRC37A3, ZNF248, RPS6KA2, MCOLN3, LMNB1, WNT2, SVIL, C2orf68, CDIP1, KIF15, JAM3, LRRC59, ITPKB, ANXA2, PGM5, ENPP2, TRPC4, CRBN, PHLDA2, NUDT11, NEK2, ATP8B4, KIF18A, SYNE1, BUB1B, SAR1A, ANXA1, EIPR1, SREK1IP1, LGMN, MRPL15, GDE1, TMEM35A, HJURP, GABBR1, LAMA4, CENPF, TSPYL5, ZWINT, TYMS, HDAC5, SPAG5, KIF20A, SLC37A1, SDF2L1, APBB1, FAM184A, RAD51AP1, CLCF1, UBE2I, CCND1, PKP3, SLC25A10, ARL4C, MT1HL1, TK1, EZR, IDH1, NINL, NEDD9, ZNF506, HMMR, ISG15, KIF2C, MAGEL2, MIF, OSR2, DCHS1, TROAP, CARMIL1, ARID5B, LMNB2, TRO, LSR, LIAS, KRT18, TCEAL2, MAP7, PGD, SNRK, SRSF11, GPRASP1, GSR, UBE2C, PDS5B, CSTB, CYBA, C1QBP, TLR3, TPD52, BID, TUBG1, TAGLN2, KDR, PEG3, FOXM1, TOP2A, ZNF665, MELK, CKS2, SPINT2, PAQR4, ZNF667, CDC7, USP18, CDKN3, LGR4, LYPLA1, NME1, PDIA3, ST3GAL5, LLGL2, VSTM4, NAALAD2, CLDN7, LOXL1, GALE, EPCAM, MPHOSPH8, PYCARD, AURKA, ST14, KIF11, CCNB2, EHBP1, BACH2, ACOT13, PSD, ORMDL2, GHR, TPI1, GOT1, TALDO1, TACC3, MMP12, CKAP2, CMC2, DCX, MT1E, KIF14
